Gene lists read by software from the paper's tables and supplementary files (Rummagene). Names were converted to human gene symbols, whatever the organism studied; row order is not kept.

Genes (199): AAAS ACOD1 ADA AGER AIM2 AIRE ALOX5 ANAPC11 ANAPC5 ASB18 ASCL2 ATP6V1C2 AURKB BANF1 BATF BCL3 BIRC5 BOLA2 BOLA2B C4BPA CACNB3 CACNB4 CCL11 CCNF CD101 CD19 CD44 CDC20 CDK1 CHGA CLEC2B CLEC4M CNN2 COL1A2 CRP CSF1 CSF2 CTLA4 CXCL1 CXCL2 CXCL6 CXCL8 DCST1 DHRS2 DHX58 EIF2AK4 EIF2B4 EIF2B5 ELANE ELOB EVL F2 FAAP100 FAAP24 FANCA FANCG FANCL FBXO32 FBXO41 FBXW10 FCGR1A FCHO1 FGA FLNA FN1 FOXJ1 FOXP3 GBP2 GLMN GPX1 HAMP HCST IFI16 IFITM1 IFNB1 IFNE IFNG IKBKE IL1R2 IL1RN IL20RB IL21 IL23A IL27 IL34 IL6 IRF3 IRF7 ISG15 ISG20 ITGAX JAK3 JMJD6 KPNA2 KPNA7 LAG3 LAMA5 LAT LBP LCN2 LEF1 LIF LIMK1 LPO LY96 MBL2 MDK MMP1 MMP12 MMP3 MMP9 MRC2 MT1G MT2A MX2 NCAM1 NCF4 NFKBIZ NLRC5 NOD2 NUP85 NUP88 NUP93 OASL OPRD1 OSM OTOP1 PGLYRP2 PLA2G10 PLA2G3 PLA2G6 POLR2H PRR7 PSMA1 PSMB10 PSMB3 PSMB4 PSMD13 PSMD4 PSME2 PSME4 PTPN2 PTPN6 PTX3 PYCARD RAB34 RAB3B RBCK1 RIPK2 RPS19 SAA1 SBNO2 SCNN1B SEC61A2 SEM1 SERPINB2 SERPINB4 SFN SFTPA1 SKAP1 SLC11A1 SNRPA1 SOCS1 SOCS3 SOX2 SPHK1 SPON2 SPSB2 STAT2 STX4 SUSD4 TARBP2 TCIRG1 TGFB1 TIMP1 TRAIP TREM1 TRIM3 TRIM31 TRIM36 TRIM46 TUBA3C TUBB2B TUBB3 TUBB6 TUBB8 TWIST1 TYK2 TYRO3 UBA7 UBE2C UBE2S ULBP1 WSB1 XAF1 XCL1 ZAP70 ZBP1 ZNRF1
Column: Table1.xlsx-Supplementary_Table_8-Supplementary_Table_8_Univariate_Cox_regression_analysis_of_immune-related_genes_for_overall_survival_in_ccRCC

Genes (79): ACOD1 AGER AIM2 AIRE ALOX5 ASCL2 AURKB BATF CCL11 CD101 CD19 CLEC2B CLEC4M CNN2 CSF1 CSF2 CTLA4 CXCL1 CXCL2 DCST1 ELANE EVL FANCA FBXO41 FBXW10 FCGR1A FCHO1 FGA FOXP3 GBP2 HAMP HCST IFNB1 IFNE IFNG IKBKE IL20RB IL21 IL23A IL27 IL34 IRF7 ISG20 ITGAX JAK3 KPNA7 LAG3 LAT LBP LIF MMP12 MRC2 MX2 NCF4 NFKBIZ NLRC5 NOD2 OASL OSM PGLYRP2 PLA2G6 PTPN6 PYCARD SAA1 SBNO2 SCNN1B SLC11A1 SPHK1 STAT2 TCIRG1 TRIM31 TRIM46 TUBA3C UBA7 WSB1 XAF1 XCL1 ZAP70 ZBP1
Column: Table1.xlsx-Supplementary_Table_9-Supplementary_Table_9_Correlation_between_TMC8_expression_and_87_overlapping_immune-related_genes_in_ccRCC

Genes (312): AFF4 AR ARID3A ARNT ASCL1 ASH2L ATF1 ATF2 ATF3 ATF4 ATF7 BACH1 BACH2 BATF BCL11A BCL3 BCL6 BDP1 BHLHE40 BMI1 BRCA1 BRD1 BRD2 BRD3 BRD4 BRF1 BRF2 CBFB CBX2 CBX3 CBX5 CBX7 CBX8 CDK2 CDK7 CDK8 CDK9 CDX2 CEBPA CEBPB CENPA CHD1 CHD2 CHD7 CHD8 CIITA CREBBP CTNNB1 CUX1 DNMT1 DNMT3A DYRK1A E2F1 E2F3 E2F4 E2F6 E2F7 EBF1 EED EGR1 EGR2 EHF EHMT2 ELF1 ELF5 ELK1 ELK4 ELL2 EMX1 EOMES EP400 EPAS1 EPO ERCC6 ERG ESR1 ESRRA ETS1 ETV1 EZH1 EZH2 FLI1 FOS FOSL1 FOSL2 FOXA1 FOXA2 FOXK1 FOXM1 FOXO1 FOXO3 FOXP1 FOXP2 FOXP3 GABPA GATA2 GATA3 GATA4 GATA6 GATAD1 GREB1 GRHL2 GTF2B GTF2F1 GTF2I HCFC1 HDAC1 HDAC2 HDAC3 HDAC6 HEY1 HIF1A HIRA HNF1B HNF4A HNF4G HOXA9 HOXB13 HOXB7 HOXC11 HOXC9 HSF1 HSF2 IKZF1 IRF1 IRF3 IRF4 IRF5 JARID2 JMJD1C JMJD6 JUN JUNB JUND KAT2B KAT5 KDM1A KDM2B KDM3A KDM4C KDM5A KDM5B KDM5C KDM6B KLF11 KLF4 KLF5 LEF1 LHX2 LIN9 LMNA LMNB1 LMO2 LYL1 MAF MAFF MAFK MAX MAZ MBD2 MBD3 MECP2 MED12 MEF2A MEF2B MEF2C MEIS1 MITF MXI1 MYB MYBL2 MYC MYH11 NANOG NCAPG NCOR2 NFATC1 NFE2 NFIC NFYA NFYB NIPBL NOTCH1 NR1H2 NR2C2 NR2F1 NR2F2 NR3C1 NR4A1 NR5A2 NRF1 OGT PAF1 PAX3 PAX5 PAX6 PBX1 PBX3 PDX1 PHF8 PIAS1 PML POLR2B POLR3A POLR3D POLR3G POU2F1 POU5F1 PPARD PPARG PRDM1 PRKDC RAG1 RARA RARG RB1 RBBP5 RBL2 RBP2 RBPJ RCOR1 RELA RFX2 RFX5 RING1 RNF2 RUNX1 RUNX1T1 RXRA RXRG RYBP SALL4 SAP30 SCML2 SETDB1 SF1 SFMBT1 SFPQ SIN3A SIRT6 SIX5 SMAD1 SMAD2 SMAD3 SMAD4 SMARCA4 SMARCB1 SMARCC1 SMARCC2 SMC1A SMC3 SNAI2 SNAPC2 SNAPC4 SOX17 SOX2 SOX4 SOX9 SP2 SPDEF SPIB SRC SREBF1 SREBF2 SRF SSRP1 STAT1 STAT2 STAT3 STAT4 STAT5A STAT5B STAT6 SUMO1 SUMO2 SUPT5H TAF1 TAL1 TAT TBL1XR1 TBP TCF12 TCF21 TCF7 TCF7L1 TCF7L2 TEAD1 TEAD4 TERF1 TERF2 TET2 TFAP2A TFAP2C THAP11 TP53 TP63 TP73 TRIM28 TTF2 UBTF USF1 USF2 VDR VEZF1 WDR5 WWTR1 XBP1 XRN2 YAP1 YY1 ZBTB17 ZBTB33
Column: Table1.xlsx-Supplementary_Table_10-Supplementary_Table_10_ifferential_expression_analysis_of_transcription_factors_in_ccRCC_tissues_and_TMC8_expression-related_subgroups

Paper: PMC13759358
